Paper: PMC9241446 (part 24 of 50)
Source: Rummagene, which extracts columns of genes from supplementary tables. Genes are given as human symbols even where the study used another organism, and not in the table's order.

Column: DataSheet_1.xlsx-Supplementary_file_1-Unnamed_59
Caption: R-packages limma (28) and clusterProfiler (29) respectively. The gene set libraries for GSEA ( **Supplementary File 1**)  Gene set library for GSEA  Click here for additional data file
Genes (798): TAB1, MGST2, SLC30A1, PID1, RB1CC1, GSTM1, TRAF6, TULP3, PDGFB, PTK2, RARB, PTK7, TNFAIP3, WNT7B, PIK3CD, CORO1B, GLRB, FLOT2, MMP12, GPIHBP1, MAPK8, PIK3R1, HDAC11, SPDYA, ZNF335, GRB2, PABPN1, NFX1, FEN1, CYP27A1, NOTCH3, AKT3, GABBR2, KCNE2, ANAPC11, TNRC18, NUMA1, ALKBH5, SLC17A3, WWP2, NCBP1, THBS1, ACSM6, ACSM3, FZD4, STOML2, CDH13, H3C15, MMAA, TMC8, GCNT1, ALDH1A3, RHOBTB1, AFF3, COPZ1, SLC16A10, HGF, LPL, EDN1, TJP1, CCL18, HPN, IL12A, IGF2, PTPN11, PTGER4, RPS29, DCUN1D3, RFC4, PSMB4, FGF7, AP1S3, EYA4, RPL27A, PLG, ACTG1, MLST8, RPL32, JADE1, SULT1A1, AKR1B1, MDH1B, GRIA2, FZD6, OPHN1, VIPAS39, PCBP4, NLK, RAC2, SOX8, FBXL2, SMPD3, XCL1, GUSB, SOX9, HTR6, TRA2B, KIT, DHRS3, RAB3GAP2, RNF125, CXCR1, STRADA, PDE3B, TRIB3, INSRR, BCL2L2, COP1, TYR, CCL23, BAZ1A, UNC119B, SLC52A1, CDKN1B, DLG4, CCL24, CANX, EGLN3, TRAPPC12, IL1B, CCL16, IFNB1, GRM6, TPI1, AKTIP, CPN1, JUN, CRIPTO, HSP90AB1, CSTF2T, IL17RA, LEFTY1, ITGB3, POLR2C, COG5, PLA2G2A, GOLGA4, AZU1, LSM3, NELL1, IRS2, KLF10, SDC1, PEMT, SLC30A10, SLC2A4, S100B, MACF1, PLA2G3, PPARG, RIMS1, EIF2AK4, TRAF2, NFATC1, EXOC8, AK7, PAN2, MAPK9, AIP, UPK1A, CHST2, MYH9, ATP5F1C, GADD45A, RYBP, TSG101, POM121, MAP3K19, CDH24, SRPK2, BCL2, CDK5RAP1, CD14, HIF1A, ADGRG2, HMGA2, RPS21, MYLK2, FXR1, NLRP11, CCL3, F2, LCMT2, EDN2, IKBKB, PDE8B, UBA52, SIRT6, MMP3, KIF15, MRPL10, CHAF1A, FSHB, POM121C, CUL1, GNPAT, SEMA7A, PSMA7, YBX3, CTNNB1, WIPI2, CENPF, PTTG1IP, CHRND, MARK4, KLRC2, GRXCR2, CCL5, PFDN2, ABCA4, IL12B, SART3, DERL2, CNGB3, GOLPH3, MPP7, DUSP22, PDPK1, WDR46, HECW2, GP6, SORD, ARHGAP6, COX15, HMOX1, ACTR1A, NDUFS2, ASIC1, TBK1, RAB5B, KCNN2, CNPY3, ESR1, CLSTN3, CDC42EP2, TRPM4, HHLA2, ABTB1, CRYAA, RIPK3, PDK4, CRK, DUSP9, GTF2H4, VNN2, CTR9, CD44, LCE3A, BIRC2, RGCC, GMFB, BAG6, KLF2, NELFCD, PDS5A, NIPBL, RAB7A, TXK, ME1, CMC4, RANBP17, LATS1, KRT40, SGCA, B3GALT2, PIGQ, ATP6V1A, RCC2, MTARC2, CBFB, DDR2, PCYOX1, C2CD3, NUP62, TCF4, TRIM39, TSPYL5, PCIF1, MRPS15, NRDC, NLRP12, SLC8A1, EVI5L, AP2A2, OR6Q1, NDST2, PRKACB, TMCO1, FDXR, ENO1, PYM1, TNNI2, PIBF1, ZNF496, STK11, CHMP3, LYN, BRAF, COG3, PRKD3, FGF1, SEC23A, SMAD4, PSME1, CLCN4, HELZ2, CCL26, NKX3-1, DDX50, SLC6A1, SPRY3, BMP2, NOL11, ANKRD55, TXNDC17, CCL4L1, GPM6A, PRDX3, FOSL1, ELK1, PLCG1, CYP46A1, MMP25, RYR1, PIK3C2A, RPS26, KCNS1, PSME2, ICE2, STK25, PRMT5, MRPL33, TLR3, RBM26, GOLGA2, IL4, ADRA2C, XPC, TRIAP1, FUCA1, FGFBP1, SGCB, APOE, CARM1, COL3A1, WDR55, GNG10, RABGEF1, MEAF6, STMN3, PSMA1, UBB, NME1, PLCG2, INHA, LYZL4, SLC6A6, INCENP, RANGRF, SPTLC2, CBL, PIP5K1C, CDK5RAP3, OSGIN2, GALR3, ATP2B4, BBS1, CEP192, FN1, IFI35, UBE2R2, PLA2G7, TLR9, F2RL1, AKR1C3, CSTA, RAB8B, ALK, SMAD7, THOC2, VAMP2, SOCS1, SNX12, ARF1, FGF10, BARD1, SNRK, OR4D5, TNFSF11, REL, PTPRD, TSPAN10, SLBP, GPR84, CCDC22, BHLHE40, LPAR4, CDH17, IMPACT, SMPD4, RPL31, DUSP3, VEGFC, GPX4, TUBB2B, PPARGC1A, DDX5, TAX1BP3, PXDN, KIF23, MGLL, PRPF4, LCK, NDUFAF1, ROBO1, INSL3, MCM4, CDK5, MTIF2, PAPOLB, POLR2F, SPRN, OASL, PTGFR, ZNF16, WNT3A, RNF213, MARK2, ENG, ZDHHC1, PLCB1, MYPN, CYB5R4, FBXO6, SIRT1, PNPT1, RAP1B, FABP7, CHMP2B, INPP5F, ANKH, BRDT, NCOR2, HHIP, SYNCRIP, NDUFAF3, PER2, ATF5, PSMD2, RINL, MDM4, PLAUR, PLPP3, MAGED2, HHEX, FGFR3, TFF2, CITED2, ICAM1, CFC1B, SLC22A24, PTPN12, ATP6V0D2, OPRK1, RPL7, SCARB1, OR51I1, LPAR1, H2BC11, SUDS3, SYT4, SSTR1, DDX6, ADD1, CRYBA1, SH2D4A, HRAS, FXYD7, NUP133, PRKCA, GOLGA7, SERPINB9, BIRC3, POGLUT2, GDF6, PRTN3, CRB2, PARP10, SEC62, CARD16, CDH23, RFFL, SH3RF2, KLHL13, SLC17A5, MVB12B, ANP32B, WTIP, PDK2, PIGF, FERMT2, RNF126, CSK, HLA-DQB1, RNPS1, STT3B, SLC22A5, SIRT4, CAMSAP2, HPS4, TIRAP, RIMS4, EHD3, PRKACA, RPL14, POLR2G, CAT, SOX7, KCNMB2, EPGN, CHMP7, IRAG1, AGR2, NOG, RNF14, OTUD7A, IKBKG, BRSK1, TRIM24, ROBO2, RBPMS2, PFKFB1, SPIRE1, ANAPC15, ARFGAP3, HBEGF, GAS6, KCNMA1, ESR2, VAMP7, NR1D1, UPP2, NEDD4L, ADH7, CLIP3, MALT1, ARSF, PIKFYVE, PPARD, ADAM17, CYP4A11, COPZ2, CCL15, SDC2, PEX6, RPS27, SIL1, TBC1D7, DELE1, CSTF3, FLT4, SNRNP70, DIXDC1, DSTYK, ABL1, FGF13, SMAD1, PECR, SEC22B, PTHLH, NODAL, ECHS1, RIGI, PUM2, NFKBIB, INPP5K, SENP2, GNB1, IL18RAP, VAV2, RNF212, NPHP4, TP53BP2, CROCC, FZD8, BMP2K, NR0B1, MASTL, REV3L, CRY1, AKT2, IL26, PPP3R1, PTGS2, RASSF5, ADNP2, ATF4, KLRG1, COMMD7, GZMH, FGF2, KCNE1, IL2, PUM1, FOS, SPHK2, SLC6A12, MYL6B, SESN1, ITGB2, ATP2A1, ARL6IP1, DCTN1, THOC6, IFI30, ANKRD1, RBSN, PIK3R2, ATP5IF1, BLOC1S5, PRF1, CD109, GNMT, PLAC8, NOX4, MDM2, PRKAG2, PAK3, FGFR1, UTP20, GOLGA6C, APBB1IP, ITGB6, DIRAS3, RIPK1, MT-ATP8, RPL4, TMEM97, PAX6, HTRA2, CYP11B1, EIF4E1B, RPS14, WWP1, RHO, POLR2A, FOXE1, MPZL1, ARHGEF4, CCNY, TCF3, SLC4A11, KREMEN2, MBD3L5, IL23R, EPAS1, PSMA4, PYDC1, SRC, UBD, HSFX1, CTBP1, CDC14B, EIF4A3, KRT16, ATP6V1C2, HADH, RHOA, PTPRE, ANG, OPRM1, ATG5, PLCB4, GATA4, SEMA3E, PSMF1, GBA1, ATP6V0A2, EDN3, REST, ARHGAP8, BIN1, SELP, MRAS, C5, WARS1, RPL6, GP1BA, FASLG, LMTK2, HLA-DMB, RND1, PGR, INTS7, UBQLN1, ITGAV, FZD3, HAMP, EIF5A, DEDD2, FOLR1, ZNF655, THBS2, FIGNL1, MMP11, PGF, ANAPC10, GLIS2, FOXC2, PMAIP1, MTERF2, DAB2IP, PIK3R3, COX8A, PARD3, HEPH, ADAM10, SOX2, MIF, CFTR, ANAPC16, FZD9, CALR, RPS6KA1, IGF1R, ADAM15, DNM1L, RPP30, TFDP1, ATP6V1B1, GNG11, PSME4, BRCA2, HDAC6, SLC2A2, NCF2, CCL11, CHST4, BAG5, HCLS1, GATA5, PRKCZ, GATA3, UBC, CSTF2, SIX1, ERCC4, MLH1, CBR4, TRIB2, PITPNB, TMPRSS3, ZPR1, B3GNT4, ARRB2, NUDCD3, SLC39A13, SLA2, LETM1, FARSB, HRNR, ZBTB46, GDNF, NUDT21, ALDH1B1, CAMK1G, AP4M1, RGN, MAP3K13, KRAS, MMP9, PLA2G6, FGF6, CEP41, PSME3, PPT1, ABL2, SF1, CAV3, WDR43, COX7A1, ZNF106, HYAL2, EIF4EBP1, TNFRSF1A, PRKCD, ARHGAP18, WNK1, TUBB4B, AEBP1, ITGA4, TANGO2, ARAP3, PCDHA5, TTBK1, RFXAP, ANK3, COL4A3

Column: DataSheet_1.xlsx-Supplementary_file_1-Unnamed_60
Caption: R-packages limma (28) and clusterProfiler (29) respectively. The gene set libraries for GSEA ( **Supplementary File 1**)  Gene set library for GSEA  Click here for additional data file
Genes (794): GHRL, ITGB7, UBA52, SPTBN4, DCN, NR4A2, ARHGAP4, NLRP12, TRIM27, RHAG, RNF144A, MAZ, CKAP5, PSMD2, TRIAP1, PRODH, LRRC15, LILRB1, DAPK3, WWP2, GPX1, PIGW, STMN1, FZD7, COG4, CEP78, PRPF3, AP3B2, TP63, RAET1L, ELK1, CD14, DIAPH1, ALX4, GDF6, EMP2, LDLRAP1, PRKCZ, BTBD2, HDAC11, MTCL1, SOD1, LRTOMT, AMACR, POLR2H, COX10, NUP62, SEMA3A, FGF18, SLC6A11, CASQ2, CDH17, ERCC4, KLF2, PPP2R3A, MDM2, THRA, TBC1D8, CHST5, PRKACB, NOP53, SUGP1, WDR33, NDUFV3, GAPDH, RFWD3, RASGRP2, HRG, CTLA4, C1QB, ASIC2, RAB5A, CALCR, DOCK1, SMARCD1, CAV1, PRR9, KIF15, CCL5, AXIN2, FASLG, CREB1, LYPLA1, RPS21, CLEC9A, MTF2, PRKD2, BMP8B, SMAD7, GLUD1, APOE, TBP, TRPM2, CSNK2B, THAP12, RBPJ, PTEN, LGMN, PTK6, TNNC1, CAV3, SDCBP, ALDH3A2, ARSB, LPAR1, CLN3, IGF2BP3, CNPY4, SPTLC1, STK11, GPR32, ETS1, SSTR2, CDK5RAP3, VAMP3, SLC52A2, AP2A1, CPSF4L, TBXT, UBB, RNF180, LPAR5, HACL1, CEMIP, SPRY2, WNT10B, HTRA2, SERPINB6, PLCG2, PTK2B, TEX261, EIF2B2, SYT11, ZNF256, RTP4, MMP3, ICAM1, WWC1, GAB1, RND2, DDB1, EIF4A1, ANAPC11, MTDH, GIGYF2, ATP5IF1, KCNE1, SPI1, PDGFB, PTPRC, MYBL1, PUSL1, ANKRD9, ASPRV1, ARHGDIG, PEMT, PUM1, CDC40, RPL5, FZD9, NCBP2, CAMKK2, CTTN, PNPT1, SPTLC3, CNTRL, PIK3CG, SLC7A5, MUC13, UBA3, STRADB, BIN1, IFIT5, AIRE, CLCN3, BBS2, ADH4, AK8, MRPL11, RPS27, FGF2, FGFR2, CYC1, RYR2, CIT, IL4R, NR1D2, GDNF, MPPED2, SOX4, SLC25A6, TBC1D22A, HTR7, MAPK1, IL22RA2, CDC37, C9, UGT1A1, H2BC21, WDR5, SENP5, POU6F1, TIMM17A, FMR1, TWSG1, RPL3, LTBR, PSMA5, PPT1, BAG3, IL23R, GATA3, TFEB, RPL35, HSPA8, DEFB128, LEFTY2, ATP2B1, CASP8, NEDD4L, TBK1, NCKAP1, FBXL7, LAMC2, PIK3CB, PSMF1, FLT1, COL6A5, ENO2, ITCH, CSNK2A2, FIP1L1, CDH18, SLC8A1, CCL1, HTR3A, DCBLD2, ENO1, IL13, SERPINC1, GABRA1, VAMP2, NLRP11, EIF2AK3, MAPK3, PDGFD, LDB1, VEGFA, ATP6V1B1, DUSP7, TRAF6, TH, RPS20, NDUFAF4, KLRK1, RAD9B, THRSP, NFKBIB, NFATC2, WNT9A, ELL3, DHCR24, NEDD4, CRHR1, NCAN, CRYAA, GADD45G, ANAPC16, STING1, RNF175, WASL, CAMKK1, PSME1, PSEN1, PDK1, RET, SLC17A4, ACVR1C, MYD88, HGF, ATP6V0E1, MDC1, HPS4, MTERF1, MCM5, SOCS2, DUSP3, FANCG, BIRC3, MSRA, HNMT, UPP1, MT2A, SMAD1, LRPAP1, FGF7, TRAM2, IRS2, MT3, ACSM3, MET, AVPR1A, NCK2, NMUR1, RFC5, ACHE, ZNF17, GLI2, FGFBP3, CUL1, NUP133, GRB2, CDKN1A, ERG, SAMD4A, KIF26A, NR2F2, COX7A2, SPC25, CD37, MDGA1, CENPV, PLET1, SNW1, KCNMB3, PKHD1, IGF1, EIF4E2, BMP4, NR2F1, MEN1, SUN2, LRTM2, MT4, GABRE, MRPL34, NFKBIA, NEK2, SCN2B, DUSP4, SULT1E1, GRB7, SETD2, FBXL15, NLRC3, MPP7, SUV39H1, CDC6, PRKAG3, PCBP2, NDST1, RASGRP3, MMP16, MCIDAS, ARL3, CLEC6A, RSU1, RPS2, NDUFS1, ARSD, BET1, LPCAT1, VCP, PGA5, LTBP4, STUB1, CD27, TNFSF11, AP3S1, FXYD6, RAB14, ZNF12, E2F1, FIGNL1, MMP2, MT-CO2, MMS19, KIF18A, SLC24A1, NLRP10, HOXB8, FOXA1, RPL31, LYZL6, RGP1, FJX1, POLG2, APC2, ANXA1, CCL19, PDGFA, PFKM, ARHGEF10, FZD5, NGF, HYAL2, TRIB3, BCL2, FZD6, PSME4, GABARAP, BTRC, PIN1, SESN2, ALKBH1, KIF2A, PODN, GRIA3, OR8U1, GGT1, POLR2B, GSKIP, SNF8, PLCB1, RGS2, KCNJ16, KAT5, CRLF2, MC5R, RPL8, STK24, MEF2C, NUDT19, IL21, SRSF10, CYP4A11, POM121C, EPHA10, SEC61A1, RPS6KB2, SGCA, ATG7, AKT1S1, BTK, PCSK9, VCL, RTKN, ARHGEF3, GATA4, BCL2L1, ITGB3, GADD45A, EZR, SPEG, INPP5D, PTPN13, TIMM9, GSK3B, ALDH2, CIRBP, MFAP4, THBS1, DEFB132, DERL3, BST1, PDE8A, PCDHA4, VAV3, ASL, NUCLEOLIN, HCK, NPC1, GPCPD1, CASP14, OMP, CAMSAP3, MGST2, GSTT2, PTK2, PPP1R1A, SH2D4A, MYBPC2, H3C1, PSME3, RPS29, CAMK2D, NR4A1, LHX1, ARFGAP3, TWIST2, NR2E3, HMGA2, CRK, EDN2, RPS10, CCL4L1, COL3A1, RAPGEF2, EQTN, THBS4, NF1, DLG2, BAZ2A, CCL4, CBFB, SMPD1, IL11, DAB2, MSMO1, OSGIN1, UBC, TOM1L2, KRAS, SELE, MAN1B1, BCL10, INPP5K, TNFSF10, TTBK2, TNNI3K, FLCN, SULT1A3, MAP6D1, SYT3, DDR2, TPX2, LAMA2, APAF1, FUZ, RPS26, GNG10, ANO1, KCNE5, B3GNT3, CETN2, GALNT7, OR4D2, LBP, MFSD2A, FXN, ATXN3, TAB3, SIPA1L1, SRC, ABL1, NUB1, AK6, DPF3, SELP, DNAI1, ZC3H12A, GPM6A, LGALS3BP, AP1S2, CCNG2, COL4A1, TSC22D1, MRPL51, APOC3, ACTC1, KRT16, PRDX5, DHFR, IFIT2, PHAX, INSIG1, IMPDH1, FBF1, NOC2L, BMF, MNX1, NUP153, RPS4X, PRKAG2, EIF5, NUP107, NF2, DHRS4, MAP3K12, PLPP2, TGFB1I1, TNFRSF10D, FGF1, PLB1, MAP3K13, TAOK2, THUMPD1, MACROH2A2, PRR16, TCF3, NFKB1, GPIHBP1, TRAF3, PSMA8, GUCY2C, QRFP, NOL11, TLX3, SCARB2, PABPC1, STX5, ZBED3, PCBP1, ACTG1, MYOM3, CDKL2, MRPS12, BRSK1, PCBP4, ADIPOR2, PRNP, GP9, HRH3, HMMR, RAB40AL, CAMP, SS18, IL1A, FANK1, GRIA2, MST1, PTGER4, OMG, RPL30, LCE1F, SLC22A24, SRPRA, PSMB1, XPC, CDC42EP2, SOX5, MATN1, STAG2, SIRT2, SIRPA, RANBP3L, TLR9, DIS3, GNG11, CDH15, KIF25, ZNF598, PMAIP1, ZEB1, MCU, FBP1, PSENEN, CUL3, H2BW2, PLCG1, PLA2G4C, TTBK1, SLC22A25, FGFR4, SIAH1, DAB2IP, RAB3GAP1, PPP3R2, SLC6A4, SCN5A, SYAP1, ALKBH5, MRPL37, STAT5A, CD44, SLC19A1, ADGRG1, LPL, FGF10, IKBKG, CREB5, CTNNB1, CD8B, RORC, PIP5K1C, LATS2, GNL3L, SORL1, FLG, PDZK1IP1, MAPT, LSM3, RPS27A, FAM89B, SHROOM4, HTR2C, EDN1, FSCN1, GRIN2A, CETP, BLOC1S6, CUL2, PIK3CD, VPS26B, GALR2, CCL17, EIF5B, MYO19, HPN, ANAPC5, NME2, HTR2A, MLXIPL, SMURF1, PRPF6, PRICKLE1, TNFRSF9, ATF5, POLD1, MERTK, CAPRIN2, ABCB11, GPRC5B, FOXD1, DYNC2I1, SPHK1, RASAL2, CCL21, WNT2B, AGFG1, TRAF5, MAP2K1, MTURN, PAK6, MAPK8, PLA2G2E, FKBP15, AUNIP, PRR4, SOX9, NDC1, TGFBR1, SDC3, JUNB, HLA-G, ARHGAP15, ROBO2, TLR8, EDNRB, GLI1, HDAC10, VANGL1, WNK2, HLA-DPA1, IRF9, ATP8B1, INPP5J, C7, CDKN1B, GABBR2, PSME2, KCNS2, HECTD4, CDH24, SMC3, CALCRL, IL15RA, COG3, TOGARAM1, CD3G, GXYLT2, CCL22, FST, RGCC, HIF1A, KREMEN1, ATP6V0A2, ARHGEF6, NOTCH1, PRKCB, IL12B, ANAPC10, KCNN4, COPZ2, BMX, ICE1, CHMP5, IL15, NDUFA9, JUN, HSP90AA1, ACSM5, GZMA, NFKB2, PRKACA, SLC8A3, LDLRAD4, CDH26, CCL3, CASP1, VTN, ELK4, TIRAP, RXFP1, CLTC, DDX1, SEC63, CYP46A1, ADRA2B, CDK1, PPP1R9B, SDC4, STK16, PIP5K1A

Column: DataSheet_1.xlsx-Supplementary_file_1-Unnamed_61
Caption: R-packages limma (28) and clusterProfiler (29) respectively. The gene set libraries for GSEA ( **Supplementary File 1**)  Gene set library for GSEA  Click here for additional data file
Genes (790): KCNJ1, SEMA7A, PSMB2, TMEM88, VASP, RPS23, SUPV3L1, GCM2, ZFPM2, HDAC10, MED25, TOP2A, SCN2A, GAPDH, HTRA2, PIBF1, EPS8, IPO7, UBP1, CLCN2, TRAF3, NDUFAF1, DVL1, PRKD1, SERGEF, HTR1A, ANKRD17, SERPING1, CCDC93, OPA1, INS, NGF, SFN, PLCB4, BTN3A2, HTATSF1, SLC24A1, B3GNT2, SRSF12, SOX18, SPRED1, MAP1A, PRICKLE1, NOS1, IPO9, THOC1, FGFR1, CARD16, JUN, SLC25A13, H2BC17, NPEPPS, GRM5, RIPK3, NOTCH1, COL4A3, LTBP1, ABCD1, COP1, PSEN2, PNPT1, HLA-DPA1, DCN, FSHB, CSNK2B, BMP7, TRMT112, CDH26, TRIM71, REL, STK11, F2RL1, ANO4, KCNE1, ACER1, SESN2, RAPGEF6, OFD1, RAB4A, PTPRC, MAP3K20, DHX15, GUCA1A, PIK3R2, CRIP1, SLC8A2, INPP5F, DDX51, CDH18, CHRD, LY6K, SESN3, CDC34, RBSN, MRPL39, NLK, XDH, ALKBH2, CALCRL, MMS19, FTH1, VIL1, RAB5B, KLF4, PRODH, PTGES3, ANKRD11, HPRT1, STK26, H4C14, MDM2, SPHK1, RPS27A, ERCC1, KAT2A, RLBP1, SPAG5, GOLGA7, ACVR1B, IFT27, OASL, GAB1, SPTBN5, MAPKBP1, SPTLC2, RAB40AL, SMARCD3, NCBP2, MAPK1, PBX1, ALDOA, GSTT4, DEPTOR, CALY, PLA2G4D, DLC1, ISLR2, KCNS3, SYS1, CD8A, SORL1, ATG7, TRIAP1, ADGRG3, PPP2R5D, RBBP4, SOX2, PRKCZ, TAF15, SPOPL, FABP1, MUC15, MRPL20, MYBPC3, CBFB, LSM8, RPL4, CCDC126, TRIM8, RAB5A, GNL3L, SGK2, AGXT2, ATP6V0A4, ATP6V1B2, CHMP6, SAA1, LRAT, FOXA3, MYOG, PAXIP1, CTSB, DPP10, PSMA1, CLTA, MMP13, IRF6, RPTOR, PAIP2B, POLDIP3, HDAC5, UPF2, TRIB3, ASPSCR1, PIK3R1, SNRNP70, ABCA5, TRPM4, PDK4, IL1B, CDK5RAP2, GCC2, HACD3, ANGPTL4, PPP3R1, CAMK2D, MAVS, MRPL52, NR2F6, P2RX7, XCL2, LPIN1, TFDP2, CDK4, HHIP, UBC, PSMB7, TAB2, CCNB3, CDH15, FGF1, NUP188, TLR9, CSTF2, PTGER4, CEP164, CUX2, CEP76, ARPC3, MT3, TRIM26, WFS1, HMOX2, MYLK3, NDUFV2, ECHS1, PIGC, RPL3, RAC1, CDT1, VCP, SPHK2, PAF1, SPI1, LCE1D, GPER1, RASGRP2, CSNK2A1, NLRP12, NDUFA8, EP300, NUCLEOLIN, COG3, CALCB, CCL26, STMN2, TXK, CCL5, PLA2G2F, PLCG2, DQX1, RNF14, TICRR, CFTR, SMO, NRARP, PTCH1, GOSR2, NPC1, TARS3, NLRP1, CTSA, HGF, ARHGEF10, NUP50, NR1D2, CCR2, ODF1, GRIN2B, IL12B, UQCRH, TET1, PSMF1, CLTC, VEGFD, MOB1A, CDK5R1, TTBK1, BCLAF1, ADH1A, GALNT6, INHBA, GDF1, TBC1D5, PEX2, IL15, STK24, FGFR4, SLC35D2, PRPF8, CAMK2N1, SPRY1, IGF1, SCARB1, CCL19, OR10T2, TRAF5, CDC42SE2, LIPC, SLC22A25, FOXM1, NOG, IGSF6, ELN, KLK3, NCF2, PRKACG, ATP2B3, FLT1, LTO1, VPS26B, HIF1A, IRF7, MYO19, BAG6, POLK, GTF2IRD2B, PSME2, BIN2, CUL1, DUSP4, MYOCD, FGF3, NMBR, CCL21, NR2F1, FEN1, RHOBTB2, MCHR2, SEMA3B, SAE1, CYLD, TACR1, CTSG, STC1, LHB, PDK2, FARS2, ZNF251, DUSP6, SLC6A2, KLK14, TOM1L1, TWIST1, P4HA1, MTSS1, HSPA4L, PTGS2, ATOX1, DUSP1, CERT1, ATG5, RPS6KB1, SGSM3, UPF1, AGPS, STAT1, BCL2L1, BECN2, IGF1R, PRKCA, HECW2, COL4A6, WNT9B, LDLRAP1, BMP6, PEF1, GATA6, RARG, WDR33, PRDX5, CAV1, LELP1, PIP5K1A, PRKACA, APOL1, ECI1, RHOBTB3, PTEN, JAK3, TBXT, BLOC1S2, PRKCE, GRIA1, CCL16, CD14, TTK, MBD3L3, LPL, FAIM2, PSME1, DDR1, SCN1B, ZBTB7C, AP2M1, PDGFC, SERPINB7, CCNY, NUP133, TNNI3, ATP6V1B1, DDX3X, PLK1, PET117, SEC31B, SMAD4, MAPT, DERL1, INPP5D, CNP, CYC1, PTPN11, HAUS3, SELP, SMPD1, MMP19, RECK, AMIGO2, CDH20, ATP6V1D, CROCC, RIOK3, FBXL7, KRAS, LPAR1, AVPR1B, LMAN2L, JPH1, SGK1, SET, THOC5, RASSF1, PTGFR, TNFRSF12A, FZD8, MRPL10, RPS28, STMN4, PDGFB, CSF1R, NR0B2, SIRT5, LATS1, PPP2R5C, PIM2, ITCH, PIGZ, THBS1, EDC3, WAS, PSMA2, PSME3, NUTF2, MSN, CDC42EP1, SOX4, SLC6A3, F11R, OR4D1, SERPINB10, NFATC2, NUDT4, LMTK2, PAX2, SUN1, PRKCQ, HSP90AB1, COLGALT2, RPS20, GGTA1, ZC3H12A, FBXL6, FN1, TPR, CRLF1, SNF8, SMURF2, TNFSF11, PEMT, VPS26A, IRS1, TIAM1, RPL6, MYLK, IKBKG, HTR2B, GXYLT1, PIK3AP1, UBB, BMP2K, LIPE, LMAN2, SH3GL2, DDX24, IMMP1L, FZD5, FLCN, SPRED2, POU6F2, IDI1, PAM, SUPT5H, PPP1R9B, KRT19, NR1D1, ITGB5, GDNF, APOA2, MYO1E, BRAF, PTP4A3, BIRC3, RORC, SLC19A1, GEMIN5, GPAT2, BCL3, JADE2, TMEM102, ARHGEF12, ABL1, GUF1, SIRT2, PLPP1, KCNN1, RDX, EIF3D, POLR2D, LDHB, ITGA2, GABRA6, NFAM1, NEDD9, RGCC, ITPR2, CHRNE, MAF, ARSI, IRGM, FLOT1, STAP1, FARSB, UBA52, RND1, NCOA2, NCBP1, MCUB, APC2, FZD7, RAC3, IMPDH2, CEP57, NR1I2, LATS2, MVB12A, MT-CO1, POLR3GL, MERTK, IKBKB, ARHGEF7, SLC26A3, BHLHE40, CDKN1C, BCAN, UBA3, IL12A, TBC1D10A, RPL17, TNFRSF25, APOB, PDE3A, CEBPG, CLN8, HGS, APOE, ETS1, BCL10, CD3E, HSPG2, PSMA6, PSMA4, ADRA2A, GTF2H5, IFIT1, KLK8, EHD1, SUPT3H, CERS2, RAD51, C1QB, FGFR2, FFAR3, SETX, TRPM1, MAPRE1, APAF1, PIK3CD, GFPT1, METAP2, DMD, ARFGAP1, VAMP5, FSHR, ALKBH4, PHAX, XIAP, EZH2, GHRH, MINK1, LIMK1, GAB2, NF1, RET, OBP2B, SEC22B, BST2, BIRC6, MAGOHB, GDE1, GATA4, LAMA2, PLA2G1B, MT-CO3, MCM6, FAM162A, CHAF1B, HELZ2, INPP5K, ADH5, RAPGEF2, NOTCH3, IFITM1, SPARC, M1AP, NOC2L, KMT2A, VEGFA, HTR6, CUL7, SMCR8, ABR, FKBP1B, RPL3L, PDCD1LG2, PDCD6IP, CENPE, PAFAH1B1, BAG4, AK9, SDCBP, STAB2, STMN1, MAP2K7, CEP70, TAB3, BDNF, ENO3, PTGES3L, RGS2, EEF2, SCAMP5, GSK3A, MAEA, SLC25A5, RFWD3, CTNNB1, PWP2, CDH19, PPP1R17, VAMP2, XBP1, DEFB127, PENK, MTIF3, RPL34, IRS4, SIRPA, MYD88, COG2, PRKACB, CFLAR, NFATC1, CEBPB, PPP1R11, PLCB2, MUCL3, CREB1, PCDHA3, ARFGAP3, SKP1, RPS16, BLOC1S1, DUSP22, PRKD2, PYM1, CCL15, IKZF1, EIF6, FASTK, FPGS, RPL32, GLI1, TPP1, TNFRSF10C, ANAPC11, GRB10, EIF4G2, ANK3, ATP6V1G1, TPT1, ATF4, IFNB1, GNG10, TCN2, LGALS9, MYO18A, PDZK1, NDUFA13, SCPEP1, TLX1, LYZ, SIRT1, TBK1, RAD18, PRKCG, SYT2, INTU, EDN1, PATL2, VPS35, TRAF4, RNPS1, PLCG1, CLSTN1, TLR2, HTR4, CNGB1, GRB2, KAT2B, SMAD5, UBAP2, USF1, HDAC4, GATA3, SLC30A10, PEX1, PRF1, DPY30, CDKN1A, TRIM33, RPS26, STK25, BTK, DOCK9, DLG3, TRPM8, MGST1, BRSK2, BAG5, CACNB1, NLRP10, EDN2, ANKZF1, DGKQ, RIPK2, COX7A1, TRNP1, FGF18, RPS6KA3, GMFG, AGTR1, PRODH2, VWA2, HBA1, PSMB1, KCNS1, RHOA, TFRC, ACE2, ITGB1, DDX11, SALL1, ZNF354A, BAZ2B, HIF3A, CCL4L1, PIKFYVE, GAS1, BRIP1, AMACR

Column: DataSheet_1.xlsx-Supplementary_file_1-Unnamed_62
Caption: R-packages limma (28) and clusterProfiler (29) respectively. The gene set libraries for GSEA ( **Supplementary File 1**)  Gene set library for GSEA  Click here for additional data file
Genes (782): SEC22C, KAT2A, CAMKK2, VCP, NEDD4L, EIF3E, ANG, RUNDC1, CACNB2, MRPL50, H2BC1, SLC24A3, CPE, BIN1, LIF, PORCN, DDAH1, IL12A, LPCAT2, HCFC1, GRB2, FGF17, BTG3, BTK, MRAP2, DDB2, PHB1, GNG11, CST9, PNPT1, SOD1, TAOK2, PSMA7, PHB2, TGFBR2, VMA12, NSUN3, NME6, MFF, ATR, LEFTY1, KLHL12, GBA2, ANAPC15, CNKSR3, KCNS2, FOXJ1, VPS41, CDC7, POLR1C, HS3ST3B1, ALKBH1, BAK1, ITGB5, RPL31, MAP2K6, CEMIP, SHROOM3, PRKCA, HMOX1, P2RX7, PIK3CD, CACNG5, ECI2, PKMYT1, MT3, MRPL42, TYR, SPTLC3, RAB10, HYAL2, C1QA, NET1, DHX9, ITGAM, ATP6V1G2, SDCBP, BCO2, PRKD2, PRKAR2B, CAMK2D, ARSJ, CCDC22, GPR4, HECTD4, PTPN14, MAPK1, ZNF493, NDUFAF2, ENPP1, SOX9, TWIST1, MSLN, FOXM1, DYNLL2, ARL2BP, HTRA2, CD27, AGER, ID1, NCOA7, PIP5K1C, FARSB, EHD1, ARHGAP18, PPEF2, SIX3, OR13G1, PKDCC, AHI1, GRHPR, AIF1, SART3, COL2A1, NUP50, CEBPA, CDH22, CHPT1, FMR1, STK11, PLCG2, OR56A1, GNB1, PAF1, BRCA2, SIRT6, EPHX2, CCL25, SGK3, DHFR, VAMP3, TXNDC5, MLXIPL, NR3C1, DDX20, TMEM115, ALDH1B1, TOX3, HGF, C3, HOXD3, GLI3, C8B, UPF1, FASN, UNC5B, EDC4, DHRS9, OXA1L, RXFP2, EPB41L3, GSTT1, NOTCH4, SLC4A10, STAT3, FGFR4, EIF2AK3, PIGY, SESN2, CBX3, ATP6V1B1, CSNK1E, KCNJ2, GFPT1, CLN8, GATA3, UBC, PAX8, CFD, SAE1, SULT2B1, KCNK3, CAV2, PALM, RARA, GFI1, GPAT4, ZNF37A, PDK4, NTNG2, MDM4, TUBB4A, CELA3A, CD34, ATP6AP1, CDKN3, APOD, CGN, CCL21, HGS, TAGLN2, RNF152, RHOU, RPS15, TNFRSF11B, NCK1, HCRTR2, WNT3A, EDN3, DOCK8, LCE3D, NCOA1, CD40, NUSAP1, CSTF2, DLC1, FOLR2, TFDP2, HCLS1, ACTG2, RND1, VEGFA, KLKB1, TP53BP2, ARHGAP17, LGALS3, VPS26A, PTPN11, DRC1, IL4, INPP5J, WNK2, UQCRH, TAF13, MCC, SCN4B, PPP3R1, SLC8A3, STAT1, IRS1, CEBPG, NRARP, PRKCB, ZNF24, SH3BGRL2, GAPDH, ENTPD1, PSME2, HDAC9, FOSB, CASP3, OXTR, BNIP3, SUMO2, APOB, MED12L, TUBGCP2, TCP1, CD24, MPHOSPH10, PPP2R5B, PRPF6, LDB1, ITCH, PSME1, ANAPC10, PSMB7, HPN, POFUT1, TBL1X, BLOC1S2, KAT5, RITA1, PPP2R3C, RIPK3, GDF5, NFATC2, IGF2, AP3B1, PCDH17, RAB11A, HOOK3, TYRO3, DMD, ARSA, RASGRP4, CCNB2, ATF5, ARF6, KLHL15, RPS29, STAT5A, AKAP12, AKR1C1, GUCY2D, ADSS1, SMPDL3B, IGFBP4, SLC6A3, IFNG, CEP192, PLIN5, SYT1, EPHB6, HYAL1, ASPN, PFKL, FASLG, CLTA, FSHB, RHOBTB1, HEATR3, NKX2-5, TF, PPP3R2, FZD7, OGT, KCNE2, POM121C, PCSK7, MUC16, PTK2B, KIF13A, RPL27A, CYP27B1, NUP133, FANK1, ACE2, HTATSF1, PLCB2, NLK, SMPD2, HHEX, LATS1, GABRA5, CD3D, CHEK2, POLR2A, POFUT3, JUP, COL4A2, SLC25A12, GNPAT, TFRC, IL7R, PSMA5, INPP5A, CSTF1, TM7SF2, IL2, ARL6IP5, SMAD7, TMEM106B, FTO, PAIP1, DHX15, PTH, SOHLH2, STK25, ADCYAP1R1, RPL9, IBSP, CTSA, TLR2, ACTL6B, CDK5R1, MAPK9, FEN1, GADD45B, TMEM33, ERO1B, PSMB8, TLR7, MICAL2, HTR2A, KLRK1, TRIM5, SORL1, RDX, RAB3C, LPL, SLC32A1, RPL30, TIMM23, TCF7, IFNB1, NFKBIA, PCDH15, CAMK2A, CCL24, MT-CO2, KRT19, MUS81, BRCA1, RBM3, PLA2G6, FKBP15, CCL23, BHLHE40, N4BP2L2, ADRA2A, CLOCK, PLCB3, TCN2, CKAP5, COX5B, CEACAM1, KRAS, FGF8, WDR33, NLRP12, BLM, AGGF1, PLPP2, C6, GATA2, LIMS1, TDRD12, NUP62, IFNGR1, PIP5K1A, RPL5, TRIM33, MCM7, AIRE, NCOA2, CHKB, HDAC4, UNC119, RFXAP, PDGFA, DDX19A, CDK2, PIM1, LTBP4, PLAGL1, TTBK1, BTBD1, TOM1L1, BIRC7, RPS3, CD36, SOX6, ARPC4, NDC1, FGF1, DUSP2, IL1B, CMKLR1, TAL1, ATP2B2, DYRK1A, RBMY1C, ACSM1, CCL14, NFKBIB, SEC63, ITK, FLCN, UBB, CUL2, SPHK2, IL1RAPL1, GRIA4, SHARPIN, PDGFC, DMBT1, TRAF4, RAPGEF2, YWHAG, CASQ2, MOAP1, RAB9A, RAPGEF3, DTX3L, OR10S1, MAPK7, ZNF484, HIF1A, CDC42, NOTCH2, SLC26A1, PLA2G5, LPIN1, PODNL1, CDH11, PCDHA9, MAPK3, CDKN1B, BIRC3, NKX3-1, PELI2, FBF1, FN1, RYR2, RBM7, NDUFAF1, SOX17, SEC23A, PPP2R5C, ZDHHC20, ITPR3, PKHD1, TAF9, BCL2L1, BET1L, CFTR, ESR1, SMAP1, TELO2, PRC1, BRSK2, MRPS10, PRKACA, SYNCRIP, PIKFYVE, RPL35, ZC3H12A, PHF1, FBXL4, FBLL1, FGF4, RIPK1, ICAM1, NMU, DYNC1I2, SKP1, AUNIP, N4BP3, IL13, BARD1, MMP9, CSF1R, ATG5, TBC1D22B, TMEM150A, PKN2, HSD17B10, APC2, PTPRC, HRC, PRKACB, PTPRU, RPL3, CPLX3, HBEGF, EIF4G1, PARP16, ARPC1A, APOE, KIT, COX8C, KLC2, CNN2, ALDH6A1, MGST2, CHMP2B, SHROOM2, CDKN1A, PRDX5, CLCN1, FLOT2, STRC, AZU1, HMHB1, TBK1, WNT2B, AP5S1, F7, PDGFB, ATP6V1F, FOLR1, KRT18, IL6R, COG1, GATA1, LY9, MTOR, RAC1, GOLT1B, SUPV3L1, HERPUD1, HEMK2, LRRC38, PIK3CA, NLRP3, PSMA3, PLCG1, RHOH, RRP9, SIRT1, ISY1, RYBP, BMP5, PIK3CB, BMP4, WWC2, DERL3, NR4A1, GRB7, C9, ATF4, CYP21A2, CCR5, NOX4, PSME4, AKR1B1, RASGRP1, GCLM, GGCX, TLR4, NODAL, PLA2G2C, CLN3, MAPKBP1, ZEB1, GAB1, BST1, SOX4, WASL, CREB3, H3-5, SIRPA, GABRG3, TRAF6, MRPL38, CLCF1, CASP12, IRF6, RXFP3, NDUFV1, CDC123, CAMSAP1, SLC22A5, DOCK1, RFC2, HSPG2, LITAF, MLST8, KCNMB4, PGR, SERPINI1, JPH2, DOP1A, INPP5K, ANAPC11, UBE2J2, OXSR1, DEFB126, MT2A, JADE1, OR2A12, ITGB4, NKIRAS1, PARP9, AGFG1, BIRC2, FLOT1, CCL19, CABP4, PITPNM3, DCTN3, SSTR3, CCL3, HPR, GRIN2B, GFPT2, RPS25, TMEM165, SCARF1, ALDH3B2, TFCP2L1, PSMB2, RBPJ, RBM19, ACAA2, DGUOK, IKBKG, STC2, IL12B, BMP8A, FHL1, EMP1, VWA5A, SESN3, ANKRD10, F2RL1, HACD3, TACR1, THBS1, TAB2, EDEM1, GDF9, ARC, SPI1, SERPINB11, JUNB, NCBP1, CLDN5, PSME3, CAMSAP3, PRKCZ, GDF3, WEE1, TRPM2, KCNN4, LATS2, ACTG1, CCL20, SRC, IGF1R, RARB, EP300, POLA1, PMEPA1, GCC2, PCBP1, TBL3, ITGB1, OASL, LTA4H, BECN1, NR0B2, FGF10, VWA2, XIAP, TNFAIP3, SBF1, RPL4, ENO2, FZD6, KCNMA1, CD19, CSTF3, EMP2, MBD3L4, JUN, TNFRSF10B, ACVR2B, VTN, ROBO1, ETS1, NECTIN4, EIF2AK2, ISG15, HSPBP1, RAD50, SNW1, IKBKE, COX7A2, IL18, GPX3, ATAT1, NNT, POLD1, USP19, STMN2, PRR5L, DDX4, APAF1, BID, ABL1, ALDOC, BAP1, DDR1, LAMTOR1, KIFC1, IRS2, ARHGDIA, EPB41L5, ADH4, FABP5, DAB2IP, SMC3, TMEM225, NDUFB9, GTF2H5, PXN, FOSL1, RPS23, SLC2A4, RIMS1, ABCB4, NR0B1, RAB5B, RAB40AL, RILPL1, RAC2, SMARCD2, MCF2, TGM3, RPS27A
